Paper: PMC12521505
Gene lists read by software from the paper's tables and supplementary files (Rummagene). Names were converted to human gene symbols, whatever the organism studied; row order is not kept.

Column: 41598_2025_Article_19876.nxml-Table_1-Genes
Genes (5): ACSL4 FTH1 GAPDH GPX4 USP8
